Paper: PMC4008697
Gene lists read by software from the paper's tables and supplementary files (Rummagene). Names were converted to human gene symbols, whatever the organism studied; row order is not kept.

Column: v1.xml-Table_1-Unnamed_0
Genes (20): CXCL9, IL15, CCL4, IL7, IL2RA, CSF3, CSF2, IL4, IL10, CCL2, IL13, CXCL8, CCL5, IL17A, CCL3, HGF, IL6, IL5, IL2, VEGFA
